Gene lists read by software from the paper's tables and supplementary files (Rummagene). Names were converted to human gene symbols, whatever the organism studied; row order is not kept.

Genes (26): SLC2A1, SLC2A10, SLC2A11, SLC2A12, SLC2A13, SLC2A14, SLC2A2, SLC2A3, SLC2A4, SLC2A5, SLC2A6, SLC2A7, SLC2A8, SLC2A9, SLC45A1, SLC45A2, SLC45A3, SLC45A4, SLC50A1, SLC5A1, SLC5A10, SLC5A11, SLC5A2, SLC5A3, SLC5A4, SLC5A9
Column: 41598_2021_93003_MOESM2_ESM.xlsx-Table_1_Hexose_Transporters-Symbol
Caption: tissue for each cohort. The full names of genes are given in Supplementary Tables **S1**  Supplementary Information 2

Genes (109): ADH1A, ADH1B, ADH1C, ADH4, ADH5, ADH6, ADH7, ADHFE1, AKR1A1, ALDH1A3, ALDH1B1, ALDH2, ALDH3A1, ALDH3A2, ALDH3B1, ALDH3B2, ALDH7A1, ALDH9A1, ALDOA, ALDOB, ALDOC, AMDHD2, BPGM, CHIA, CHIT1, CMAS, CYB5R3, CYB5R5, DERA, ENO1, ENO2, ENO3, FBP1, FBP2, FCSK, FPGT, G6PC1, G6PC2, G6PD, GALE, GALK1, GALM, GALT, GAPDH, GFPT1, GFPT2, GFUS, GMDS, GMPPA, GMPPB, GNE, GNPDA1, GNPDA2, GNPNAT1, GPI, HEXA, HEXB, HK1, HK2, HK3, HKDC1, LDHA, LDHAL6A, LDHAL6B, LDHB, LDHC, MPI, NAGK, NANP, NANS, NPL, OGA, OGT, PC, PCK1, PCK2, PFKL, PFKM, PFKP, PGAM1, PGAM2, PGAM4, PGD, PGK1, PGK2, PGM1, PGM2, PGM3, PKLR, PKM, PMM1, PMM2, PRPS1, PRPS1L1, PRPS2, RBKS, RENBP, RPE, RPEL1, RPIA, SHPK, TALDO1, TKT, TPI1, UAP1, UAP1L1, UGDH, UGP2, UXS1
Column: 41598_2021_93003_MOESM2_ESM.xlsx-Table_2_Glycolysis_PPP_Hexosami-Symbol
Caption: tissue for each cohort. The full names of genes are given in Supplementary Tables **S1**  Supplementary Information 2

Genes (140): AACS, AASDH, ABCD1, ABCD2, ABCD3, ACAA1, ACAA2, ACACA, ACACB, ACAD10, ACAD11, ACAD8, ACAD9, ACADL, ACADM, ACADS, ACADSB, ACADVL, ACAT1, ACAT2, ACLY, ACOT1, ACOT11, ACOT12, ACOT13, ACOT2, ACOT4, ACOT6, ACOT7, ACOT8, ACOT9, ACOX1, ACOX2, ACOX3, ACOXL, ACSBG1, ACSBG2, ACSF2, ACSF3, ACSL1, ACSL3, ACSL4, ACSL5, ACSL6, ACSM1, ACSM2A, ACSM2B, ACSM3, ACSM4, ACSM5, ACSM6, ACSS1, ACSS2, ACSS3, AGPAT5, BDH1, BDH2, CBR4, CD36, CPT1A, CPT1B, CPT2, CRAT, CRLS1, CROT, DECR1, DECR2, ECHS1, ECI1, ECI2, EHHADH, ELOVL1, ELOVL2, ELOVL3, ELOVL4, ELOVL5, ELOVL6, ELOVL7, FADS1, FADS2, FADS3, FASN, GCDH, GPAM, GPAT2, HACD1, HACD2, HACD3, HACD4, HACL1, HADH, HADHA, HADHB, HAO1, HAO2, HMGCL, HMGCLL1, HMGCR, HMGCS1, HMGCS2, HSD17B8, HTD2, IVD, LIAS, LIPT1, LIPT2, MCAT, MCEE, MECR, MLYCD, MMUT, NDUFAB1, OLAH, OXCT1, OXCT2, OXSM, PCCA, PCCB, PGS1, PHYH, PTPMT1, SCD, SCD5, SLC16A1, SLC16A4, SLC16A6, SLC16A7, SLC25A1, SLC25A17, SLC25A20, SLC27A1, SLC27A2, SLC27A3, SLC27A4, SLC27A5, SLC27A6, TAMM41, TECR, TECRL, THEM5
Column: 41598_2021_93003_MOESM2_ESM.xlsx-Table_3_Fatty_Acid_Metabolism-Symbol
Caption: tissue for each cohort. The full names of genes are given in Supplementary Tables **S1**  Supplementary Information 2

Genes (60): CTNS, SLC15A3, SLC15A4, SLC16A10, SLC17A6, SLC17A7, SLC17A8, SLC1A1, SLC1A2, SLC1A3, SLC1A4, SLC1A5, SLC1A6, SLC1A7, SLC25A12, SLC25A13, SLC25A18, SLC25A22, SLC25A38, SLC32A1, SLC36A1, SLC36A2, SLC36A4, SLC38A1, SLC38A10, SLC38A2, SLC38A3, SLC38A4, SLC38A5, SLC38A7, SLC38A8, SLC38A9, SLC3A1, SLC3A2, SLC43A1, SLC43A2, SLC66A1, SLC6A12, SLC6A14, SLC6A15, SLC6A17, SLC6A18, SLC6A19, SLC6A20, SLC6A5, SLC6A6, SLC6A7, SLC6A9, SLC7A1, SLC7A10, SLC7A11, SLC7A13, SLC7A14, SLC7A2, SLC7A3, SLC7A5, SLC7A6, SLC7A7, SLC7A8, SLC7A9
Column: 41598_2021_93003_MOESM2_ESM.xlsx-Table_4_Amino_Acid_Transporters-Gene
Caption: tissue for each cohort. The full names of genes are given in Supplementary Tables **S1**  Supplementary Information 2

Genes (123): AADAT, AASS, ACAD8, ACADSB, ACMSD, AFMID, AGMAT, ALDH18A1, ALDH1L1, ALDH1L2, ALDH7A1, AMD1, AMDHD1, AMT, ARG1, ARG2, ASL, ASNS, ASS1, AZIN1, AZIN2, BCAT1, BCAT2, BCKDHA, BCKDHB, BCKDK, BHMT, BHMT2, CAD, CBS, CDO1, CPS1, CSAD, CTH, DBT, DDC, DHPS, DHTKD1, DLD, DMGDH, DOHH, FAH, FTCD, GAMT, GATM, GCAT, GCDH, GCSH, GLDC, GLS, GLS2, GLUD1, GLUD2, GLUL, GNMT, GOT1, GOT2, GPT, GPT2, GSTZ1, HAAO, HAL, HDC, HGD, HIBADH, HIBCH, HPD, HSD17B10, IDO1, IDO2, IVD, KMO, KYAT1, KYAT3, KYNU, MAOA, MAOB, MAT1A, MAT2A, MAT2B, MCCC1, MCCC2, MCEE, MMUT, MTAP, MTHFD1, MTHFD1L, MTHFD2, MTHFD2L, MTHFR, MTR, MTRR, NAGS, OAT, ODC1, OTC, PAH, PAOX, PCCA, PCCB, PHGDH, PRODH, PRODH2, PSAT1, PSPH, PYCR1, PYCR2, PYCR3, SAT1, SDS, SDSL, SHMT1, SHMT2, SLC25A15, SMOX, SMS, SRM, SUOX, TAT, TDO2, TPH1, TPH2, UROC1
Column: 41598_2021_93003_MOESM2_ESM.xlsx-Table_5_Amino_Acid_Metabolism-Symbol
Caption: tissue for each cohort. The full names of genes are given in Supplementary Tables **S1**  Supplementary Information 2

Genes (60): ACLY, ACO1, ACO2, ADHFE1, CIC, CS, D2HGDH, DLAT, DLD, DLST, FAHD1, FH, GLS, GLS2, GLUD1, GLUD2, GLUL, GOT1, GOT2, GPT, GPT2, IDH1, IDH2, IDH3A, IDH3B, IDH3G, L2HGDH, LDHA, LDHB, LDHC, MDH1, MDH2, ME1, ME2, ME3, MPC1, MPC2, OGDH, OGDHL, PC, PDHA1, PDHA2, PDHB, PDK1, PDK2, PDK3, PDK4, PDP1, PDP2, SDHA, SDHB, SDHC, SDHD, SLC25A10, SLC25A11, SLC25A18, SUCLA2, SUCLG1, SUCLG2, VDAC1
Column: 41598_2021_93003_MOESM2_ESM.xlsx-Table_6_TCA_and_Anaplerosis-Symbol
Caption: tissue for each cohort. The full names of genes are given in Supplementary Tables **S1**  Supplementary Information 2

Genes (70): ATP5F1A, ATP5F1B, ATP5F1C, ATP5F1D, ATP5F1E, ATP5MC1, ATP5MC2, ATP5MC3, ATP5ME, ATP5MF, ATP5MG, ATP5PB, ATP5PD, ATP5PF, ATP5PO, C2, COQ10A, COQ10B, COX11, COX14, COX16, COX18, COX20, CYC1, CYCS, ETFA, ETFB, ETFDH, GPD1, GPD1L, GPD2, MT-ATP6, MT-ATP8, MT-ND1, MT-ND2, MT-ND3, MT-ND4, MT-ND5, MT-ND6, NDUFAF1, NDUFAF2, NDUFAF3, NDUFAF4, NDUFAF5, NDUFAF6, NDUFAF7, NDUFS1, NDUFS2, NDUFS3, NDUFS7, NDUFS8, NDUFV1, NDUFV2, SCO1, SCO2, SDHA, SDHB, SDHC, SDHD, SLC25A14, SLC25A27, SURF1, UCP1, UCP2, UCP3, UQCRC1, UQCRC2, UQCRFS1, UQCRH, UQCRQ
Column: 41598_2021_93003_MOESM2_ESM.xlsx-Table_7_Electron_Transport_Chai-Symbol
Caption: tissue for each cohort. The full names of genes are given in Supplementary Tables **S1**  Supplementary Information 2

Genes (30): ACADS, ACSL1, ALDH18A1, ASNS, BDH1, CAD, CPS1, CPT1A, CPT1B, G6PD, GPD1L, GPT, HK2, HMGCL, HMGCS2, ME1, OTC, PHGDH, PYCR1, PYCR2, SLC27A1, SLC27A2, SLC27A5, SLC2A1, SLC2A2, SLC3A2, SLC7A11, SMOX, SMS, SRM
Column: 41598_2021_93003_MOESM2_ESM.xlsx-Table_8_Cox_Hazard_Results-Gene
Caption: tissue for each cohort. The full names of genes are given in Supplementary Tables **S1**  Supplementary Information 2

Paper: PMC8249409
